Paper: PMC8960779
Gene lists read by software from the paper's tables and supplementary files (Rummagene). Names were converted to human gene symbols, whatever the organism studied; row order is not kept.

Column: 41467_2022_29164_MOESM9_ESM.xlsx-Sheet1-Supplementary_Data_6_Marker_genes_of_six_clusters_of_myeloid_cells
Caption: Macro_c2_CCL18, and three DCs (DC_c1_CD1C, DC_c2_XCR1, and DC_c3_CD1A) (Fig. 4a, b and Supplementary Data **6**)  Supplementary Data 6
Genes (2371): AP3M2, MAP1LC3A, TBC1D15, CLEC7A, EFHC1, PTP4A2, TIGAR, SLIT3, PPARG, IRS2, MIDN, AIM2, BID, ARID3A, SLC25A4, SELENOM, RGS2, C1QA, MYEF2, GPAT3, CPVL, CSF2RB, SMYD3, RASAL1, SHISAL2A, ARL6IP1, MAPK13, PALD1, TMEM106B, ARHGAP21, C3, GNG12, MT1M, HLA-DPA1, CLEC4E, GPR18, CNPPD1, PLD4, CCL22, MMP25, MYBL1, RPP25, TAP2, CRIP1, PLPP1, DDAH2, RPS25, BNC2, SIRPB1, SLC1A4, TGDS, LSM6, ZNF626, TNFSF9, MIF4GD, RPS23, BATF3, IGFBP7, CD59, GYPC, DENND2B, FNBP1, TIMP2, SEMA7A, RAB11FIP1, TGM2, MYL11, CCL5, CCDC107, S100A6, TSPAN32, HLA-DQA1, RAB13, MNAT1, NHSL3, SLC25A6, SFT2D2, RHOQ, ESR1, GPR183, MMD, CD1E, PPM1F, CLSTN3, CALCOCO2, SDF2L1, GALM, RCN3, S1PR2, RASSF7, MYADM, PTPN22, EBI3, SDSL, CD14, TRPV2, RAB29, MT-ND5, ANOS1, IFIT3, MELTF, GCSH, TSPAN2, SPN, CCL4L2, PDCD4, SRGAP3, CASP1, SLC36A1, FAM20A, IDH1, GPX3, C3AR1, APOL1, HEXA, IFT20, IL2RG, SYTL1, TMEM14B, CXCL1, IKBKE, LILRA2, ZEB2, MYO7A, SLC17A5, GRK6, TSPAN15, SRI, SPATS2, MPZL1, ASAP1, ANKRD13A, TSC22D2, MMP9, MT1E, PRXL2A, APOC2, CREB5, IDO1, RPLP0, CST6, CLSTN1, RAB3IL1, TNFSF13B, SKI, PTGS1, PRKACA, ABCG1, MT-ND6, DOCK4, ZDHHC7, C2, S100B, ATF3, IL1R2, MTMR12, RNASE2, CD164, RASGRP4, MT1G, SLC9A9, N4BP2, SLC66A1, GRAP2, ASPH, SOCS3, HAPSTR1, CCL13, SECTM1, NME4, CR2, NME2, PARP8, NAGLU, SPIN1, EPS15, GAB3, ZNF316, SNX27, ST7, HPS5, RBP1, CFP, CHST15, EDEM2, SMAD7, MCCC2, HSBP1L1, ADAM28, ABCC3, SLFN5, GLIPR2, SELENOK, CXCL3, IL1R1, ARHGAP12, IFI6, LRRK1, FGD3, PDXK, GOLGA8N, ADGRE2, ADAMDEC1, PLCD1, ASPHD2, SH2D3C, CCL18, ALOX15, PLOD3, TES, PPY, SPATS2L, FHAD1, CISH, SLC7A6, IL15, RNFT1, BCL6, FFAR4, TMSB4X, ABCC5, CD300E, ATP11A, IL2RA, NCOA7, EIF4EBP2, SFMBT2, NOL4L, SLC39A13, AGPAT1, PRSS36, GSN, HMGA1, PXDC1, LENG8, SLC38A11, UBXN11, CPAP, FILIP1L, CEMIP2, MPC2, HPGDS, NUP214, TLE4, PTGER4, INSIG2, MANF, TSPYL2, ANXA3, IMMP1L, NFKBIZ, PROS1, BCL2, HSPD1, TSPAN4, UTRN, GPR84, FOS, SMCO4, NUPR1, DUSP5, NAMPT, ETNK1, PHTF2, KDM5B, UPF2, GIMAP2, THEM4, ZNF552, CCDC69, H2AZ1, ITGA6, ABI3, MAP4, SERPINE1, CCND2, NAV1, STAB1, MYO1D, PPFIBP1, REPIN1, SLAMF7, GTSF1, ELOVL5, MERTK, SLC46A1, GTF2B, CNN2, ZMAT3, ADAMTSL4, RPL32, OTULIN, SQLE, LGALS3, THBS1, RPS15A, SLC46A3, FABP5, EGR1, CD200R1, CTNS, WWC3, JAK3, CTNNBIP1, MREG, TLR3, KCNMA1, CRELD2, LGALS1, ICAM2, NRP1, ADAP1, N4BP1, BAIAP2, KCTD17, SNRK, PLTP, ERAP2, FNDC4, EHD1, MED13L, HECTD2, AP1S3, FGL2, ZFAND2A, DAPK2, RAB11FIP4, S1PR3, IFIT5, CD48, KLF13, WDFY3, YWHAH, CDC42SE2, GNAO1, KATNA1, CLEC5A, BORCS5, TMEM50B, RUSC1, TKT, RPS12, CDH23, CREBBP, KIFBP, ENG, NBEAL2, VEGFB, RAVER2, GSTM4, SLC31A1, NMT1, GSPT2, ARHGAP18, NEIL1, C1QC, P2RX1, RPS8, ITGAV, MARCKSL1, GRIP1, EBP, PLAU, FBXW7, NEK6, CISD3, GLTP, PAK3, RND3, DIPK2A, BCL2L12, RGS12, EHF, CPD, THYN1, ARHGEF35, GCHFR, NMRK1, ALDH3B1, ZNF711, NRIP1, P2RY13, CEP290, FLVCR2, TAPT1, TRPM2, CRYBG1, TFCP2L1, VASH1, SPTLC3, SCML1, RASSF4, CDKL5, RAB3D, LPAR6, ABCA1, SNX8, ACSL5, RNASET2, SMPDL3B, IL1B, STK10, SNX3, SLC7A8, PTRHD1, FLOT2, ATG16L2, CCL23, MYL9, RPS24, CD226, VNN1, TMX4, COL9A2, MAF, RHOF, RASSF3, SHTN1, GCH1, HS3ST1, PRMT9, RGCC, B4GALT5, PRMT7, ARHGAP26, HSH2D, TMPO, ZSCAN18, ZNF281, PAK1, PDPN, COLGALT1, STIM2, RGS16, MEFV, TSPAN3, RPAP3, S100A11, RNF125, LTB, ARHGAP10, DACT3, ENTPD1, CFAP36, CD63, HPSE, RPS18, RPL35, PHLDA3, SOAT1, UBR4, TMEM71, BCL2L1, IGSF21, MMP14, ERCC1, GTF3C1, GCNT1, C10orf105, DENND1B, SVIL, CIB2, MSI2, FTL, SPRED1, INPP5B, TENT2, ARHGEF10L, NT5C3B, RUBCNL, SGPL1, CAMSAP2, DUSP4, ERRFI1, LRRK2, SLC2A3, KCNMB1, FZD5, RAB27A, MS4A4A, MTMR11, E2F5, DRC8, GBA1, HLA-DPB1, GAL3ST4, PFDN2, PDCL3, NCALD, IL4I1, DIAPH1, C1orf115, RPL23A, DYSF, BBS4, MTA3, GOLGA8A, SCOC, TMEM59, ENPP1, HSPA5, GNPTAB, TMEM140, PLCB1, LRRC8C, CALU, S100A9, TRABD2A, KLHDC8B, PIGZ, SSX2IP, LAIR1, VASP, PTPRM, FBP1, SIRPA, YPEL3, LAPTM4A, HSPH1, HAUS4, CBR3, NUSAP1, ME1, SRSF7, RAP1GAP2, FYB1, GLS, ANKRD65, AFDN, TRIM25, BTF3, EFCAB11, TUBA1B, MPEG1, CCL4, B3GNT5, APOBEC3A, CALHM6, EYA2, RPS10, CALCRL, PTMS, OPHN1, FCGR1A, ADAP2, SEMA4C, DLEU7, MYLK, IL10, TRIP10, GPER1, CCL20, AKNA, DEMA1, UBE2R2, H2AZ2, E2F3, ZDHHC21, FRAT2, FAM162A, CD180, HMGN1, FSCN1, NOD2, GLT1D1, NHSL2, GATM, KSR1, VAC14, TAGLN2, AP2S1, TPI1, HSPA6, ARID1A, TNNT1, CFH, SLC38A7, RFLNB, CYBB, ABL2, SCCPDH, MYO1E, GABARAPL2, ARRDC4, FAM20C, KDSR, CD2AP, ACKR3, HLA-DOB, MAP2K1, EPHB2, FARP1, ELAVL4, SGK1, SDS, PON2, PRMT2, KCNK6, GALC, ACBD6, IL1RN, SRPK1, MAPK7, CYB5R3, MGST1, SIK3, GPR137B, CADM1, CXCL16, COPRS, TXNIP, RPL18A, KLF7, ETV5, CARMIL1, PMEPA1, MAP3K13, RPL26, LRPAP1, C12orf75, DHTKD1, STEAP4, MKNK1, PHF20L1, PDLIM2, THRB, CR1, RPA3, AHDC1, DSP, PDGFB, ZBTB46, MED19, SNAPC1, PRDX1, WDFY4, AGPAT2, NFE2, DCXR, DPYD, H4C3, FLT3, GHRL, RPS21, LDLR, SINHCAF, MSL3, RNASE1, SNX2, KBTBD8, BTN2A2, CD80, TMEM191B, IL16, GPSM3, HSP90AB1, GAA, NET1, LRP1, IER5L, TRAF1, CHL1, LCP1, SLC8A1, RPSA, CFAP97, STAT2, MCF2L2, PNPLA2, NMB, EREG, LMAN1, EPHX1, HLA-DRB1, EGLN3, NRN1, ATP6AP1, RPL4, SLC44A2, CD44, MALT1, GADD45B, GIPC1, LILRB4, ISG15, MAGEF1, NRG1, IDO2, MOB3B, PCDH12, HRH2, ITSN1, HCFC1R1, PPM1N, IFITM1, GBP2, IFT25, ESYT1, STAT6, IL18BP, RHPN1, KCND3, CBX6, PRMT2IP, PHLDB3, MMP19, DGAT2, F13A1, GSDME, TLR8, RYR1, ARF6, PPP1R14B, UNC93B1, ADCY3, REC8, KLRG1, MEF2A, CD2, ABHD5, LILRA1, SLC16A10, SYNGR2, HMOX1, ACSM3, PTGS2, TMEM154, TUBA4A, RAP2B, CCDC74A, EIF1, RPS7, DUSP2, PSTPIP2, RPS3, CCL3L1, DZIP3, ENPP4, MGLL, FAH, BCL2L14, NOPCHAP1, NUDT14, DGKH, SLC16A7, UNC5B, LST1, P2RY11, SPTAN1, FCAR, LAGE3, GRAMD2B, ICAM3, GOLGA4, C1orf54, DOCK1, ALG2, CSRP1, TP53RK, TMEM70, CYBRD1, EGR3, CD1A, TMBIM1, CCR6, CD38, UBE2E1, TRAF3IP3, BLOC1S6, BNIP3, PPP2R5A, OSBPL1A, ADGRG5, TBL1X, CSGALNACT2, SIGLEC1, ASGR2, RBP7, OSBPL9, PLEKHA7, RPS3A, PPP1R14A, SMIM15, RAB7B, IRF4, CIITA, MAP2K3, RAC2, P2RY6, GK, PPM1H, RGL1, AIFM2, SLC2A11, CD109, RPL5, RPL14, MAD2L1, USP3, ATP2C1, SELENOW, WFS1, AP2A2, TMEM37, MCOLN2, FLNA, UPP1, CLMN, MXI1, SLC40A1, IL18R1, NCF1, LDHA, CMKLR1, SUB1, IGFBP4, RPL11, FCER1A, ARF5, OFD1, TPD52, UGCG, UTP6, GNG2, SDF4, COX7C, SULF2, AKR1B10, CTSD, LRBA, CD74, CST3, GNA15, HEXB, GIMAP8, SUCNR1, CTSB, CHSY1, ATP1B1, TFDP2, SPINT1, DNM2, SH2D4A, VSTM1, ANKRD36B, CACYBP, RPLP1, FRY, PPP1R3G, FNIP2, PLAC8, ENHO, SVIP, RPS19, TOMM34, MYO1F, BCO2, ARAP1, OLR1, PYGL, CCT2, CAST, RRP12, DPP4, DNAAF1, ARAP2, CFAP119, MAP2K6, PELI2, RPL37A, BCL2L11, AXL, BDH2, CASP2, CD4, ZMYND15, DICER1, RGS18, PNMA1, PADI2, CHAD, GNL3, CIB1, ANXA6, CLDND1, TCTN3, SH3BGRL3, BMERB1, TNFSF12, SP1, RCN2, ITGAL, HACD3, TCF12, SCRN1, APEX2, IMPA2, GNG7, ZDHHC1, SLC9A7, RPL7, ITGB7, FZD1, LMO7, SAV1, LIPA, PLEKHM3, NCF4, SPHK1, HNMT, PLEK2, AOAH, CLTC, XCR1, CCND3, CBR1, CYYR1, MAN2A2, BCAS2, RPS2, CYP2E1, ARL17A, APMAP, LRRC1, DMXL2, RAB42, A2M, EPAS1, MTERF2, USP15, CDK14, RUNX1, HLA-DOA, NXT2, RCSD1, CD81, APOL2, ARL1, RANBP2, POU2F2, STK26, NUBPL, TIFAB, ANKRD28, PPT1, SMIM30, LAG3, OSTM1, ST3GAL5, WWP1, NDEL1, HDAC9, FFAR2, GLA, C2CD5, FLNB, ACTG1, CARS2, RXRA, FGD2, SIL1, LPL, CD36, TMEM8B, CD209, DCK, UTF1, GIMAP7, BMP2K, SCN9A, RUNX2, LIMS1, NLRP12, IER2, MAP4K1, ADA, CXCL9, CD68, PECAM1, TNFRSF21, MYO9A, NAAA, SNX7, CBX5, HSPA1B, NUMB, ZFP36, SOD2, IL6R, ALOX5AP, IGFBP2, SEMA4B, MPP7, TM6SF1, NCKAP5, ABTB1, ZBTB16, DAPK1, C5AR1, NUDT1, TCEAL8, TNFRSF1A, FMNL2, ADORA2B, CLEC11A, BCL11A, CCDC6, RARA, S100Z, CMTM8, LPCAT1, ACP5, MAP3K20, BACH1, SLC2A5, SLC7A5, TESC, DNAJC4, RAB33A, NUDT5, SYT11, CDH2, CCDC12, PROCR, PLA2G15, P2RY8, RGS10, DUSP10, OCIAD2, PHETA1, CCL2, NCOA1, RPL34, PHLDA1, HIP1, DNASE1L3, NPL, SCARF1, ADAM10, AMIGO2, DPP7, FRAT1, CST7, AGFG1, GALNT11, TMEM91, TAMALIN, PLP2, NR4A3, ZDHHC12, MYBPC2, MTCL2, OXCT1, TRIM36, PTTG1, ANKRD9, B3GNT7, LARP4, TMEM9, NECTIN2, DNAJB4, TMEM238, TPP1, SLC24A4, TRMT1, EPB41L3, CSF3R, ZNF880, ATF7IP, GUCY1A1, MARCO, SOWAHC, SAMSN1, MFSD6, BCAT1, SMARCD3, PLXND1, RPS27, FGD5, NDUFS4, SLAMF8, HK2, GPNMB, CCDC50, EEF2K, PFKP, SGMS2, MZT2B, DAPP1, RPL22, SLC25A29, PPP1R9B, GBE1, MRC1, CAMK2D, HLX, RAMP1, NDRG1, COL21A1, MT1X, TPMT, PCOLCE2, TMEM14C, MVB12B, BTG3, ECM1, CD9, IER3, EIF5B, SLC12A6, DLGAP4, GASK1B, RBPJ, HOXB7, ETS2, NBPF26, CYP1B1, SLC1A3, ACP2, LHFPL2, HADH, DENND1A, MAP7, RPL36A, TST, SLC25A19, RAB11A, OGFRL1, RGS1, RPL37, ADGRG6, CLEC4A, NHLRC3, WASHC2C, SLC39A8, LY9, SERPINF2, SPIRE1, CCL21, CNIH4, KLHL8, COTL1, BASP1, PLOD1, CDCP1, PARM1, NRIP3, LPAR5, RAB31, DNAJB1, G3BP2, TGFBR2, SVBP, WDR11, HK3, DSTN, EVI2B, CNRIP1, LPAR2, RILPL2, JKAMP, NBPF19, CALR, CLEC4D, MSR1, SERP1, GTF2E1, RPL19, FBXO27, RHEX, IRF8, MEGF9, ODC1, EEF1A1, C16orf54, SPTLC2, HTR3A, RNF44, NCF2, VCAN, GCA, TALDO1, LTB4R, DCTPP1, SLC49A3, KYNU, CTSZ, FNDC3B, TGFBI, CSTB, HRH1, PPM1J, COXFA4L3, ZEB1, BHLHE41, STN1, HSD17B12, NIN, RFXAP, GM2A, MT-ND4L, NFKB2, UBE2J1, PRNP, G6PD, PARP9, MICAL2, ARHGAP20, TCN2, NUCKS1, STK4, NAF1, MMP2, LY96, ACAP2, MARCKS, LGALS2, RAB24, GRN, CXCL8, NXT1, ARRB1, SLC27A3, NIPAL3, ZNF703, CD86, FRMD4A, MPP3, GPR82, TMED9, GPD1L, RPL8, ARRB2, ROGDI, INSR, ARL4C, LYZ, ZNF462, SLC16A6, HSD3B7, MEIKIN, ARSA, GAS2L3, CXCR3, DNAJC17, ALDOC, CRP, G0S2, SNX9, SERPINH1, EPS8, HOXB6, CCDC88C, LTA4H, POLA2, OAF, SLC2A1, ACOT7, HAGH, EDNRB, SCLT1, RPS4X, AURKA, TACSTD2, UQCC5, SNX6, PRDX4, AQP3, COX20, MT1F, UCP2, CLTB, RHOB, PCNX2, TNFRSF11A, STXBP2, CHD1, LTC4S, ZBED11, DNAJA4, BZW2, RAB30, GPRIN3, CSF2RA, LIMA1, DST, RPS4Y1, NDN, CDH1, DDX24, NIBAN2, PDK4, ACSF2, ADA2, RPL31, TIPARP, FBXL5, LILRB2, EBPL, PGD, DENND10, PDLIM1, ARHGEF12, DRAM1, COMMD4, RHOU, PEA15, P4HA2, FMN1, S1PR4, TSGA10, CCL8, RPS17, CCNY, EPCAM, CHAF1A, AGRN, BCL3, RPL29, EEF1AKMT3, DEPTOR, SDCCAG8, IFI44, PMAIP1, RAPH1, APOC1, GGA3, STK17A, STAC, TRIQK, CDKN2C, HLA-DRB5, TOM1, ENSA, MYO1C, SOX4, NLRC4, PAG1, GNGT2, CD163, NUDT2, NDUFC2, OTOA, TMEM156, EIF3L, CLEC10A, PYCR1, IQSEC1, EOGT, KIF16B, SAMD4A, TXN, TRAF4, SNCA, TMEM176B, BEX3, ARL5B, FGD4, BANK1, VPS8, CLCN4, UCHL3, TP53I13, PIM2, UBL7, PPP2R2B, CPPED1, MT-ATP8, RIPOR2, MTR, ABI2, MIMS1, ALDH1A1, CLIC4, TRIT1, IL27RA, P4HB, HIC1, SLC46A2, RNASE6, SELENOP, CAMK2G, LILRB5, BHLHE40, CLPTM1, TSC22D1, MAFF, CHN2, NSMCE1, RPL6, NLRP1, ADAM9, COL8A2, GPM6B, CSRNP1, RNF149, AGO4, REL, PIGX, NPC2, PPIF, MX2, NEDD9, HLA-DQA2, BIRC3, MCL1, SNAI3, GRK3, ZNF467, FAM221A, ETV6, CLEC12A, RPL35A, PAWR, SNX22, SLCO3A1, POLR1F, PLEKHA5, CCDC122, METTL9, JAG1, CARD9, NAA10, IL21R, AMPD2, STK32C, MYC, ZNF267, GLMP, EMC2, KIAA0513, QSOX1, KDM1B, CLDN1, MACC1, SLC41A2, TTYH3, SLC18A2, IL22RA2, RASGEF1B, TUBA1C, LSP1, PTGFRN, SCPEP1, ARHGAP31, CCSAP, CLCN3, MAPK14, MAST3, LYVE1, CD58, CHORDC1, CAVIN2, CD207, TNFRSF9, GAB2, LRRCC1, MFSD1, SOCS1, RASGRP3, TM9SF4, CCNB1IP1, ASAP2, ATP6V0A1, RASSF5, QPCT, PGM2L1, WDR54, PIK3R6, ID3, ITGAM, JARID2, CDK2AP1, STEAP3, FPR1, AREG, CACNA1G, CD1B, CDC42EP3, F5, CELF1, TGFBR1, FCN1, ERICH1, TUT7, MTLN, HSP90AA1, EEF1E1, CLOCK, B4GALT4, CYRIA, RHOBTB3, PRUNE2, FRMD4B, ALOX5, IFIT2, PPA1, LMNA, AKR1C3, GNPDA1, VSIR, ZNF516, BUD23, CSF1R, CXXC5, SERPING1, SLC11A1, TASL, TFEC, ACOX1, GPI, DPCD, PTGER3, CBL, LYST, NRGN, FOLR3, CFLAR, SCARB2, PRAM1, GNLY, SCN1B, AKR1A1, HPRT1, LYRM4, ASGR1, C12orf57, PPM1M, EVL, WAC, IDH3A, DHRS3, C1orf21, CD300LB, TRPM4, RPS6, FAM89B, SPATA13, NFKBID, EPB41L2, JPT1, EEF2, PIK3IP1, RHBDD2, TNIK, KCNJ2, MIF, MBOAT7, RALGDS, PTK2B, DRC9, TNIP1, SMIM14, LILRB1, RNF19B, FAM117B, APEX1, NR4A2, CKS1B, SCD, JAK2, PDLIM7, CD163L1, NHERF1, SH3PXD2B, STOM, DOCK7, C1QB, IRAK3, DCUN1D3, TRIM13, PTK2, SLC36A4, TRERF1, PER3, RHOH, ATP2B1, ARL4A, IFT38, NFIL3, BTBD3, RPL10, MLH1, NBPF14, HMCES, PRAG1, SAC3D1, PTPRO, FHL2, GPCPD1, PRKAR2B, NXN, EHBP1L1, KLF2, FGR, GLUL, SHE, MGAT5, CD302, LACC1, SAMD12, HCK, UBE2E2, BIN2, ADCK2, TMEM14A, RTN1, ARHGAP5, CXCL5, NEU1, MAFB, ASB2, LGMN, CDK2AP2, EIF4E3, PID1, ACSL3, CTSA, ZBED3, ANTXR2, SESN1, ABHD3, KIAA0319L, BTLA, PRELID2, FN1, S100A8, FUT7, RPL30, FCHO2, SERTAD3, NICOL1, COX5A, ELL2, CHML, CREG1, CH25H, SELENOT, SMAP2, CLIC2, NT5C, RASA2, RAB15, PTGR1, CAPN2, TRPC6, MYCL, MAP3K1, LIPH, AKIP1, HAVCR2, GLO1, MARK2, MCM4, ADM, RNF24, FAM107B, FARS2, FUT8, CCDC88B, SPP1, SKIL, ITPRIPL1, LMBRD1, LPAR1, OSCAR, SIGLEC11, NECAP2, RILPL1, NRP2, HSDL2, HMGXB3, SYNE3, DAZAP2, RPL7A, HAMP, PECR, ABCC4, AP1S2, NFAM1, ATP8B4, PLA2G7, CACNA2D3, RUFY3, NPTN, PMM1, DIAPH2, CCDC146, SP140, PXN, JUN, CD52, PLAUR, QPRT, RPL41, BET1, ATP6AP2, VAV3, CAMK1, SRGAP1, VWA8, DOK3, TCEAL4, SLC29A1, MAP3K3, LDLRAD4, GTF2H5, TMEM131L, NDUFV2, ENPP2, EIF2AK4, ECE1, RASAL2, ATP6V0A2, SENP3, CCDC159, CYTH3, KALRN, SDC2, SRSF8, APOE, NAALADL1, LGALS3BP, ADORA3, SMAGP, DGKD, NKIRAS1, DYNLT5, CEP43, CNFN, TLR10, ZNF296, ENO2, MTMR6, MNDA, SLC2A8, MAP3K4, SLCO5A1, NOTCH2, TPM1, HLA-DRA, NAP1L1, PPP1R16A, TET3, CITED2, AP1B1, SLC11A2, ENOSF1, LPAR3, ZNF677, AQP9, IL18, UVRAG, FOSL2, RPS16, KCNE3, APOL3, MXD1, GINM1, AKR1B1, HSPE1, NFKBIA, TNS1, METRN, HERPUD1, ADSS1, HINT1, VAMP4, SPINK1, NCOA2, OLFM2, PRKCA, MZT2A, INO80C, FABP3, ITGA9, ADGRE5, NUCB1, NCEH1, TMEM170B, FMNL3, SPNS3, SDHA, IFITM10, ZBTB38, TCF7L2, ADAM19, SDC3, MS4A6A, SNX24, CD84, CDK1, JCHAIN, AKR7A2, CD276, PAPSS1, AGTPBP1, PLIN2, SMPD3, CD55, H2AC6, NTAN1, YIF1A, CA2, GPT2, STX11, IQCE, JAML, RHOC, CTSH, RPS27A, WDFY2, HYAL2, NR1H3, DMWD, FKBP11, FKBP4, PLBD1, MYL12A, CARD11, EML4, SGPP1, SPOPL, PIM1, LRP12, USP53, CCDC126, GSTP1, CKLF, H1-4, CD1C, SLC25A37, RNF144B, DEFB1, DBN1, CSKMT, RCAN1, DUT, S100A4, AIDA, APPL2, FLI1, VMO1, IER5, MIA2, SERPINA1, CIMAP1B, FAM89A, ARL14EP, DNAJB9, RPS14, DNAJC5B, FCGR2A, PMP22, ADISSP, TRIP6, LSR, NBPF15, SEL1L3, CTTNBP2NL, ERICH5, TREM2, EVI2A, CYSLTR1, NFATC2, SULT1B1, NLRP2, ADGRE1, PLAGL2, OLFML2B, TGFA, ZNF721, PHACTR1, CPED1, SPIB, KRT18, ADGRG1, RPL10A, PIK3CB, NOC3L, SNRNP25, RALA, SLC38A1, TMEM243, PCED1B, LAMB2, DAB2, EEIG1, SNAPC4, ST6GAL1, RB1, MSRB1, ITPR2, SERPINF1, CKAP4, IRF1, PTPRE, SASH3, RUNX3, CDC42EP2, SOCS6, CD300A, CYLD, SRGAP2B, RPS29, FYN, CFD, SUSD3, MRPL18, LAMP2, PTGIR, PIP4K2A, PGK1, TMX3, OLFML3, MT1H, HTRA1, FCGR2B, RASSF2, IFI27, IL17RA, SSH2, LRG1, VEZT, TSTD1, TMEM255B, PLXDC2, RAB21, TMEM176A, NUDT4, SPAG16, CLEC1A, FKBP5, DNPH1, ERO1A, PLD3, ISG20, TRPV4, PRKCB, GABBR1, RPS5, PEBP1, CYFIP1, CES1, GGCT, OGT, MBP, SH3BP4, ARRDC3, BEX4, TMEM163, TAP1, WARS1, TBC1D4, PABPC1, DUSP6, KIF21A, DHRS9, FAM120A, SLC3A2, FCGBP, KIFC3, NLRP3, CAPG, CCDC170, DPEP2, MCUR1, RTF2, SOCS2, HSPA1A, PHF21A, ETHE1, PSD3, TMEM86A, IL7R, CAMKK2, ITM2C, EMC9, HIPK3, MGST3, CLDN7, AUTS2, ATP5PF, RBP4, RGS13, ITGB5, AFF3, CPNE3, GAS7, MCOLN1, PNN, MNMIP1, LAPTM5, LAMP1, ADAM17, FUCA2, CDYL, TLR7, KDM6B, S1PR1, DEF6, TNFAIP3, STMN1, EGR2, RPL17, CBFA2T3, MPP1, VSIG10, CRYBG3, MFSD12, NRBF2, MITF, KCNE1, KIAA1958, FOLR2, ANKH, DOK2, DENND11, PARP15, APOL4, DSC2, GTF2IRD1, S100A12, ZNF366, HLA-DQB1, ID2, DNAJC15, CCR2, KLF10, PTGER2, VWA5A, HERC2, RPA2, DYNLT3, SKA2, PLEKHO2, ARMH1, LIMD2, SLC35B4, AMDHD2, CLDN11, VKORC1, SLC7A7, TGFB2, CD83, HCAR3, SWAP70, MTRFR, MTF1, CLN5, C9orf72, INPP5F, POLE4, MYO1G, FCGRT, CD69, ANKRD22, TMEM236, GOLGA8B, CXADR, C11orf21, GPR157, GDI2, ERBIN, TNFRSF1B, ZCCHC2, EPS8L2, CDKN2D, HSPB1, PDE4DIP, SRR, MTHFD1L, CDA, SELL, PSTPIP1, UGP2, PHTF1, TSPAN13, FNBP1L, C1QBP, SLC2A6, MYD88, LPCAT2, RAB32, LILRA5, TCEAL9, ULK1, NPC1, NRARP, TSPAN33, GIMAP5, CD82, PDIA4, PLPPR2, SMCHD1, ZDHHC20, MCRIP2, PACS1, IFITM2, PTGES2, P2RY10, UPK3A, VAT1, RFTN1, DUSP1, VSIG4, CPT1A, ACE, WNT5A, RPL3, NADK, FCGR3A, KIF2A, SHKBP1, CCDC127, SLC43A2, PLEKHO1, DOP1B, NAA40, CD151, CLDN23, HEBP2, EMILIN1, PRDM1, TJP1, BCL7A, PSMB9, CLNS1A, SULT1A1, R3HDM4, SLC1A5, GPR34, CLEC2B, SLCO2B1, HECA, NOTCH4, EEF1B2, HIPK2, NACC2, TMEM60, RHOBTB1, SFTPD, GADD45G, BST1, COMTD1, TM2D2, TENT5A, TMT1A, CTDSP1, ZNF618, STAM, TMEM51, UQCC2, MGAT4A, KIF20B, ST14, ANKRD36, TNF, AHNAK, PIK3CD, GRK2, FARP2, USP46, NFE2L1, RAB5A, ATF7IP2, TNFSF10, STK17B, CPEB4, ZNF331, ARHGEF5, ZBTB7B, FLT1, NEGR1, REEP5, VOPP1, SPAG9, TPPP3, PDCD1LG2, IPCEF1, CTNND1, JUNB, KRT8, P4HA1, ALCAM, RYBP, MAPK1, CENPF, AGTRAP, ACVRL1, AP1G2, LILRA6, PRIM2, TMEM97, SMAD3, MZB1, SH3BP2, LAMP3, DNASE2, CCND1, CRISPLD2, PCBP4, PDK1, EVA1B, AHI1, NLRC5, FKBP14, CTSC, YBX3, FZD3, TWF1, SLC38A6, TRMT112, TVP23A, CYSTM1, DHRS11, SIGLEC14, SRP19, SH3YL1, BEND5, TMEM106A, TANC2, SMPD2, HLA-DQB2, BOLA3, CFAP298, PLGRKT, SPPL2A, ANKRD36C, ERC2, LY75, ERG28, SNRPN, RGS11, ABHD12, SIGLEC12, SERPINB1, MAPRE3, CTSS, CLEC4F, CYP27A1, CEBPB, CHP1, DCPH1, CLNK, CCL3, TOB1, FUCA1, ABCA7, CLEC9A, DBI, TNFAIP2, FCRL6, BLNK, HGF, SLC16A3, IFIT1, CCSER1, VCL, ACAP1, RASGRP2, HSD17B14, MAN1A1, LYN, CTSL, CD93, MRC2, GPR155, PARP12, IL1RAP, INHBA, THAP2, SIPA1L3, KRABD5, ARSB, SLC12A5, TNS3, PRIM1, MAP4K4, TIPE3, CHID1, LILRB3, GIMAP1, P2RY14, SLC22A15, GPR65, CXCL2, GPRC5C, ANKRD37, PDGFC, TCHH, VNN2, EMP1, YPEL5, C19orf38, STK38, FPR2, FHIP1B, DMD, MAN1C1, PPIC, SMPDL3A, RALGAPA2, CARD16, VEGFA, TMEM273, IFNL1, CCDC125, GCSAM, RHEB, IFI27L2, NBDY, ADD3, COL4A4, YES1, RAP2A, ID1, PTPRC, BAG3, RMDN3, IL1A, BIN1, RNF5, CD1D, PADI4, CCR1, SPINT2, RPL21, GNAI1, COLEC12, LPP, TOX, TMIGD3, GAS6, RNASE4, GEM, CSTA, TMEM120B, ACOT11, CCDC106, FKBP1B, CACNA2D4, ZBTB7A, TFPT, GPR171, CLIC3, USP25, UBE2D1, CRIP3, PELI1, MOB3A, CD40, BIK, RPL27A, RNF141, KBTBD11, TTC7A, GPBAR1, JDP2, CYFIP2, ACSL1, SLC4A7, PKIA, PKIB, RPS11, IDH2, NDRG2, CD244, CYB5R1, MTMR3, FPR3

Column: 41467_2022_29164_MOESM13_ESM.xlsx-Suppl_Figure_5-Unnamed_8
Genes (1012): ANPEP, PAX6, TMEM178B, SLC34A1, NAGLU, OR7C1, TNFRSF11B, RAI14, WDR49, TWIST1, TRIM77, ADAMTS8, SYNE1, IQGAP3, STRN4, MARK1, OTOG, GNA14, MICB, JAKMIP1, ZFYVE26, COL24A1, PGAP6, SLC25A10, KAT6B, OSTF1, KCNT1, NUP160, MUC5B, TMEM240, CFDP1, MLNR, RAPH1, ART5, NWD2, LONP2, ATP5MF-PTCD1, HSPA1L, PLXNA1, PTCH2, FHIP1B, GZMM, CNOT4, POU2AF3, XKRX, DHX9, UGGT1, SI, CBFA2T3, RBM42, TTN, MMEL1, NBEAL2, HLA-DQB2, ABCA13, F11R, TMEM74, CPM, TLE6, PHEX, OBP2A, SH2D4A, DSCAM, SH2D3C, SLC8A1, GSAP, SPTBN5, NPY4R, TRPM6, KCNQ2, DPY19L3, LMX1B, ZFYVE1, GFOD1, ZNF770, DDX5, FRYL, NRP2, CPLANE1, H3C4, ENC1, PCDHGA1, OR10Z1, NDEL1, PKDREJ, GPR37, VSTM1, SCML1, NCOA1, NR6A1, ZFP36, ZDHHC8, LMOD3, POLM, BUD13, ELF1, AXL, ABCA6, PTPN3, TCOF1, ABR, HTR6, SLITRK1, AKR7A2, CORIN, ZC3HAV1L, PCSK7, PATJ, DYRK1B, LCE1E, NOTCH2, FAM168A, GSN, CEL, KRTAP4-3, TOP1MT, EHMT2, MYH3, ZNF318, AHDC1, CSPG4, SMARCA2, FEZF1, TSHZ3, ABCA10, CLEC16A, ENSA, CP, PATZ1, SLAMF1, COL17A1, HECA, CYFIP2, RHBDF2, CYLC2, OR8H2, PPP1R16A, DMRTC2, SMC6, ZDHHC14, HELQ, VENTX, TET2, RANBP3, ITGB3, RCBTB2, PANK4, TECPR1, HK3, CGNL1, ADAMTSL2, CTBP2, UGT2B4, RANGAP1, F13A1, GZF1, PRKCQ, PPP4R2, PIGN, TNK2, MGAT3, AXIN2, KIF5C, AQP7, ANKRD30A, ADD2, GCNT1, OVCH1, ACSM2B, EPHB1, GRM4, TOP3B, ARAP3, OPA1, NR2C1, KRABD3, SLC9D1, LPIN2, EDEM3, LRPPRC, CPNE9, ALDH1A3, SETD2, ARID1B, CD164L2, FRG1, GFOD2, IGDCC3, KANSL1, NFKBIB, MRRF, DNAH14, CIC, ZNF608, ACVR2A, OR6K2, ZBTB4, ATPSCKMT, BMP8A, DOCK3, ATF2, SMG5, ARHGAP33, HEXIM2, PCDH8, CFAP96, FAM163A, BPIFA1, OCSTAMP, ZNF302, GOLGA4, ALKBH4, PRMT3, ZIC4, AR, PWWP2A, RNF213, EML1, RYR2, RHPN2, SRP54, LINGO3, LTBP3, USP6NL, CCNE2, CNTN2, COL4A6, BAG6, MDN1, RGS7, JPH2, CPAMD8, SERPINB6, NUDCD3, KLRG2, EXD3, ADCY9, SRGAP3, IBTK, ERICH6B, C11orf42, ESPNL, FMN1, TIGD6, ATP11A, ELFN2, SCYL1, KHDRBS3, TSC2, IRF6, TOR2A, AKR1C3, GMPS, AKAP9, GOLGA6L2, SPNS2, SAMD4B, ARHGAP39, RFXAP, KIF26A, PPM1D, DZANK1, DACT2, TPSD1, TENT4B, ANK1, GPC5, TSC1, IDH1, ORC1, FARS2, ZNF845, TBC1D16, TRIM63, CDK8, ANO3, ARHGAP15, MAPK8IP1, ZNF205, DDX20, LRRC37A3, MYO16, FZD9, TFEC, CTNNA3, CAMTA2, SLC15A1, ATM, P4HB, IRF2, CEP250, WNT10B, HACD2, CLINT1, OR8U1, TTK, MYOM2, LMF2, SPAG16, TLL1, SLCO1B1, UNC80, LAMC2, MSH6, VRTN, MLH3, HSPG2, ZNF611, KLHL6, EHMT1, LRIG3, NACC2, ARAF, DEUP1, CDKN2A, CREBBP, ZNF490, RBM12B, PAN3, DHX16, GALNT1, LHX1, CATSPERG, FLT1, SMARCC1, HRC, IGSF10, EYS, RAB2A, ST6GALNAC3, DNAH1, NALCN, ZNF329, KRAS, TDRD15, STXBP5L, ATG2B, CYP4F12, DNAJB7, PKN2, KLHL1, IL17A, FZD4, LMTK1, EML2, HIVEP3, KCNH7, AP5B1, ZXDB, TBL3, LRIT2, ADAMTS17, TMEM132E, TESPA1, EMILIN3, CDC45, ICE1, GSE1, INTS12, GPD1, PCSK2, BCKDHA, HIPK1, CNTN6, ITGA3, TRIM46, SMTNL2, RRS1, TSPAN11, CATSPERB, CLTCL1, FXYD4, FGFR2, RMC1, KLHL10, FRMPD1, MACF1, ASAP2, INO80D, HR, HPSE2, TAS2R19, ADGRV1, MYO1C, SLC6A6, MYLIP, CACNA2D3, BRSK1, BAZ1A, RELN, ARHGAP6, PUS7, KLF5, ABCF1, FUT1, PCDHB11, DNAH10, SPATC1, NEUROD1, NUFIP2, SGSM1, DHX57, ARG2, PKHD1, MAP1S, C3orf38, SRSF7, PPFIA2, CLIP2, GAB4, OSGEP, AMER1, RREB1, MIS18BP1, TRIM65, PAPLN, ENTPD4, ZFP36L2, SNED1, CXCR5, FBN2, EEA1, PDE7A, AXDND1, RAD51B, ARHGAP30, PFKFB2, SKIDA1, MYH6, GALNT15, STPG3, PRR18, DVL1, FAT3, FAM81B, WDR13, RXFP3, GABRA2, PAN2, SRL, KCNH4, SAAL1, NFE2, SDS, KSR1, EXOSC3, RIN2, CA9, VN1R1, EXD2, ULK4, ADGRD1, RBPMS, GATA3, NOTCH1, NBEA, COL9A3, CNTNAP2, ABCC6, ASAP3, C8orf74, CYRIA, INTS2, WDR91, PARD3B, LAYN, MICAL1, NEU3, UNK, TSC22D1, IRX6, LARS1, SESN2, LRAT, CROCC, TOX3, JCAD, PCDH18, CPQ, NUP210L, DLX2, FOXD3, PAPPA, LRRC8B, ERBB4, NIP7, NOP14, TRIO, ADAM18, PMM1, ATP2A3, PLB1, PPFIBP2, NLRP7, CDC27, ADAMTS19, SLC71A2, TMPRSS3, ACSS1, PCDHGC3, HSPA2, NCF2, WDR27, SLC34A3, PHF21B, INO80, CSMD3, BAIAP3, NAGPA, RCCD1, IFI44L, AFAP1L2, KNL1, KRT83, PLA2G7, PDC, DYNC2I2, NOL8, NAV1, PHKB, PKP1, GCKR, SLC13A4, TBCB, RNF111, FMNL1, PROB1, RYR1, PDE3A, DNM1, OR10H3, SHCBP1L, DMTN, PMPCB, B3GALT4, LAMB4, PCDHGB4, CR1, NIFK, KDM5B, MICALL1, TAF13, PBRM1, CLSTN3, CWF19L2, DGKH, EPX, METTL3, SYS1, PRODH2, SPATA31F1, HTT, NLRP5, HGS, ABCA2, MARCO, ABCB11, MEFV, FARSA, CALCOCO1, FSTL5, INPP5E, SCNN1G, RASGRF1, DSTYK, XRCC5, SLC25A22, SORCS1, P2RX6, PTPRN, IPO8, VAV1, EVPL, RNF24, GNL2, QSER1, SLC12A7, DNAH12, GRB7, LRRC15, CTTNBP2, ZMYM3, NOL11, DMKN, SMG8, KDM4D, ARHGAP35, TAB1, USP1, KCNAB3, SHISA7, PIK3CG, CHADL, ARID1A, CDKN2AIP, MMP9, SLIT3, PKP3, KIF17, PDE11A, YARS1, INTS8, ARID2, MAGEA10, GRID1, ZFR2, CBX4, PILRA, DMD, TSHZ1, FBF1, PLXNA2, COL4A1, MAS1L, PKD1L1, TENM2, SIGLEC7, ASB11, HMX3, PHIP, ICOSLG, AKAP11, FHOD1, VWF, IL17RC, HLA-A, SAMD13, RGS10, EDC3, ADAMTS12, NCOA2, KCNB1, NAA15, ZNF48, BCR, FBXO10, USH2A, IGHMBP2, NFASC, ZNF440, SFMBT2, CEP112, CPT1C, DDX4, ZC3H3, SYNE2, ZSWIM4, EIF3E, RILPL1, SRPK1, PGLYRP3, CRELD2, PROM1, DOC2B, AFF1, YDJC, GCN1, S1PR1, PWWP2B, THSD7B, ARMCX2, IMPG2, SEMA3C, CSMD1, NLRP9, SH3PXD2A, FANCA, ZNF654, ATP2B4, BRCA2, C2CD2, AP1M2, TAF3, COIL, CUEDC1, CTXN3, TMEM143, RP1, CNPY2, TAF4, NADK2, BCORL1, PPP1R13B, CDYL2, ZNF398, ABHD17A, BAZ2B, MYO15A, MFRP, NMD3, FAM186A, RNF43, MXRA5, HMX2, KIF2B, ITPR2, C9orf72, SMG9, PMS2, CD79A, TBX6, ANKRD24, ATG4B, MTMR2, DRD1, LOXL3, RPRD2, CACTIN, BAP1, CSNK1G2, FN1, IL27RA, UCK1, CLVS2, SLC39A7, KRT80, CNOT1, CCT8L2, PCLO, SRP68, OR14I1, CCDC73, ADGRL1, HERC2, RFX6, DNAAF5, SLC26A1, IFT70A, PCMTD1, EPHA2, KMT2A, XYLT2, NIPA2, PNKD, NADK, TRAM1L1, MARK2, BTBD2, PRMT7, PHAX, TMEM184C, GJA10, TAS2R7, MYOCD, SMCO1, TAP2, MVK, ZNF57, ACTR8, FOXP2, RNF26, NABP2, POU3F2, PDE4D, GSTM4, HECTD4, CFHR4, CANT1, SYNE3, BTBD7, MYO5A, KRTAP10-6, AMOT, ARMCX4, OGDH, LAMC1, IRF3, C6orf118, GFRA1, SDR9C7, EYA4, BTBD3, DCTN2, HID1, TMC1, SIX4, CHRNG, TP53, ZNF185, SBDS, MYL1, ROCK2, TSPYL1, SLC16A3, TM4SF4, HAS1, ADRA2B, SSR4, RAB3C, DHX33, MYH11, LYST, POTED, CRYBG2, GRK3, ARHGAP23, CHD3, SH2D7, BUD23, SLC24A4, SPAG17, MYH2, RPS6KA4, CLDN9, TAF15, ADCY7, ACTN2, PNPLA3, KCNJ11, PEX5L, CSRNP3, CHD1, ZBTB48, TOP2B, MAGT1, SCRIB, IRX4, TRPC5, PCARE, MAP3K10, CYP27A1, SCAF11, MEX3D, PRND, TMEM132C, NEK7, SUN1, FREM3, TRHDE, ACTN1, FAM114A1, NAV2, WDR1, MAP1LC3C, CRB1, CPO, PSPC1, SEC31B, STAB1, SLC6A5, FCHSD1, PTCHD4, TMEM175, SLC6A16, BRD3, CNKSR3, LARGE1, PDE7B, ZNF521, MYEF2, FLNC, ZNF687, AKAP6, FYCO1, SPIRE2, MDGA2, BMP6, ELFN1, SRRM2, MGA, PLAAT1, GFI1B, CORO1B, PRTFDC1, TNFRSF10A, TNN, SCN5A, APOB, HLA-C, NT5E, CHAT, DNAH5, CAD, RASGRP1, CTNND1, FRAS1, SCML4, BYSL, FAM222B, CHGB, COL4A2, MYH14, LAMA5, NELFCD, DAAM2, MORC1, KDR, SMARCAD1, NUMA1, EGR1, NPEPL1, POGLUT1, MSGN1, FLG, BEST4, OR10H5, SKP2, PHKG2, SYNCRIP, WASHC4, CDH4, LAMC3, SEC16A, CAPN9, MC3R, CCDC15, MYBBP1A, ANKRD36C, SAP130, LRP1, PIK3R4, PIGH, KMT2E, DOCK4, TRPV1, RSPH14, ABCD2, RAPGEF6, EGFLAM, ADAD2, CCDC191, MORC2, KLF12, URB1, SPICE1, FCRL4, NCOA6, LEMD3, LRP6, CEP192, IRX3, CARD11, NUDT22, SLC9A8, VSIG10L, ICAM3, FLT3LG, LZTS1, POM121L12, KCNK9, DEDD2, GABRD, NLRC5, AICDA, ARHGAP45, SLC26A2, SULT1A1, POLR1B, CSMD2, CDHR1, DRAXIN, CHD7, AHNAK, FBXO46, SLC41A1, ZBTB21, ITGA1, TMEM139, SLC6A13, CLDN18, NETO2, FCAR, GLI2, PLXNA4, F8, KRT1, CD79B, APCDD1L, LDB1, IFT140, NECAB1, OR6B2, KCND1, KCNH8, KIAA1549L, OPN5, MUC13, BAG5, FKBP1C, ASB10, CHRM1, LENG1, BEX4, ACO2, CEACAM5, OBSCN, THAP12, DHDDS, PCDHGA3, INPP5B, MOGAT1, PRPF40A, CHD8, MUC16, SERPINA1, TFAP2A, PTK2, THEMIS2, NCOA7, GPATCH3, U2SURP, KCNN1, STAT5A, WNK4, NEXMIF, NUP98, COL5A1, OR2T8, SRSF2, KCNK4, PCDHGB1, ASPM

Column: 41467_2022_29164_MOESM11_ESM.xlsx-Sheet1-Supplementary_Data_8_Anti-human_antibodies_used_in_flow_cytometry_immunohistochemistry_and_Multi-spectral_immunohistochemistry
Caption: Abcam at 4 °C overnight. Detailed information on antibodies was provided in Supplementary Data **8**  Supplementary Data 8
Genes (17): KRT19, CCL18, SPP1, ARG1, EPCAM, CREB3L1, S100P, PSCA, ID3, MUC5AC, NCAM1, PTPRC, CD68, CD4, FOXP3, CD8A, MRC1
